Paper: PMC3906092
Source: Rummagene, which extracts columns of genes from supplementary tables. Genes are given as human symbols even where the study used another organism, and not in the table's order.

Column: 1471-2164-15-58-S1.xlsx-Mah_VI101-GeneID
Caption: The Illumina® HumanHT-**1**  Additional file 1: Table S1List of genes differentially expressed in strain Maa 1794, Mah VI101 and Mah 1655 compared to uninfected cells  Click here for file
Genes (1168): CXCL1, LAMP3, DHRS1, UBE2L6, SCN1B, FBXO4, KCNK6, POLM, IMP3, ELOA, LAD1, IRAK3, OSGIN1, RFC4, DNAJB5, PDE1B, NDEL1, CD48, CNKSR3, OLR1, PDE4DIP, ZNF362, ANKRD37, GPR162, GADD45A, SELENOI, NCF4, MRPL58, NOC3L, CENPP, PGPEP1, PSMA6, TLCD3A, PHKG2, MPPE1, CTDSP2, PDE8A, RPUSD3, TCF7L2, RILPL2, ATG4C, CCDC28A, UBE2H, RUFY3, TNFAIP1, SLC39A14, CACYBP, ATP2B1, NUP98, FBN2, VASP, TRAF1, ARFGAP3, OSBPL3, EPC1, STMN1, NAMPT, CASP4, MGAT4A, CASP5, STX11, LYRM4, GIMAP4, ROGDI, SBNO2, TMEM41B, CUX1, KLF13, EIF1, WAS, ZP3, PSTPIP2, PUM3, IFNGR1, ADORA3, RNF115, ZSWIM4, N4BP2L1, BTG2, CXCL6, CD38, WTAP, ACSS2, RNF19B, ZBTB4, HIVEP1, CCDC107, OAS1, KCTD5, ASIP, ERF, GTPBP3, ARHGAP9, NINJ1, MAT2B, ORAI1, NBPF10, NKX3-1, ZNF503, FOXO3, CCR1, SSBP4, RNF44, HCK, CHEK2, PLA2G15, PTGS2, ANAPC13, TNIP2, HS3ST1, GMPR2, COTL1, TANK, MTHFD2L, WDR91, NUP153, BAIAP2, FCHO1, E2F3, MXD1, ZNF329, REXO1, COLEC12, MCOLN2, UBASH3B, GCLC, CCL5, DUSP4, ARHGAP25, SRXN1, RAB12, RAP2C, MNT, ITFG2, CDK5RAP2, PARL, HES6, MRFAP1L1, MOB3C, SMAP2, SLC11A2, CHIC2, LCOR, TRIM36, RREB1, HMBS, B3GNT6, NUAK2, TNFSF13, TSEN34, PIGF, RNF181, ZNF395, POLDIP3, UGCG, GCH1, MED8, CCL3L3, ARHGAP12, MKNK1, GPBAR1, CLCF1, PLCL2, IL2RA, FUT4, TCEAL8, TATDN3, CBX3, ACVR2A, KAT2A, ADNP2, PECAM1, KPNA4, LCMT1, FAM53B, IL36G, CDKN2B, NOD2, TRIM11, NFKBIA, SLC25A37, NDP, CCL4L2, WNT5A, PTPN4, TNF, SDS, DAGLB, CHN2, PAQR4, CCDC15, COASY, AEBP2, PANX1, CTSC, ACSL1, STARD8, TMED10, MFNG, APBA3, STK17A, OCRL, DDX21, VASH1, SDC4, ADAMTSL1, GPR34, NCAPD2, MYO1F, AGO2, CLEC12A, SLC2A1, CLDND1, BTG3, IFT38, PLPP6, IFFO1, NUP214, SRSF10, DHRS3, CCL4, TACC3, VCF2, CHMP6, OGFRL1, PIGM, FES, SPRED2, CD163, FKBP5, MEF2D, HCAR2, CCDC106, CCL8, COPS7B, SETDB2, SERPINB9, TMLHE, RCN3, LAT2, LDLR, DUSP16, AP3M2, ZHX2, POLR3GL, OSGEPL1, PPIL3, FGL2, MBP, ADORA2A, CIPC, WDR89, AKR1C4, HIPK3, PAQR8, RFC5, PACSIN2, RDX, CYB561D2, FSCN1, RASGRP3, MTF1, TSHZ1, WDR13, EBI3, TNFAIP8, NBPF3, NOCT, ARL4A, RHBDF2, AMT, MYO9A, MAP3K8, MOB3A, PHACTR4, RNF145, HMGCS1, DENND4A, TARBP2, FER, RIPK2, CLK3, RASGRP1, DESI1, MERTK, ZNF358, CAT, AKNA, PDPN, PTBP2, DEF8, RBBP6, CAMK2G, SNAI3, IPO7, TMEM86A, DPY30, RNF144B, IDH2, P2RY11, CELF1, PMP22, POLR3D, SQLE, SLC28A3, MLXIPL, COQ8A, SLAMF7, PTPA, MAPK6, SCML1, LSM3, SDHAF3, KYNU, P2RX7, CXCL8, TNIP1, RC3H2, DCAF12, IL10, SERPINB8, NQO1, ITPKB, PCNX1, SLC46A3, TNFAIP6, GLCE, DBP, SLC12A9, NEU4, KLHDC3, C1QTNF1, YPEL2, GALNT17, RUNX3, SLC33A2, ING4, SH3PXD2A, GPR82, BCL3, ZC3H12A, FAM156A, COL23A1, CSF2, HTATIP2, USP13, TNFSF9, CEP135, VEGFB, ACSL5, THBD, SERPINB2, TIFA, PNRC1, ATIC, RASAL1, PSIP1, TNFRSF18, LEPROTL1, DNAJA1, IL10RB, TNNI2, KANK1, ZMYND12, NIF3L1, WIPF1, CXCR4, GLUL, IFNGR2, ABCA1, CDCA4, LBR, SLC2A8, SLC2A6, NLRP3, PTPN12, SDSL, GRAP, GALK1, ARMC7, CSF1, TAF6L, ENO3, ANKRD50, CLDN23, CD40, SVIL, TNFRSF9, RFFL, IFT74, TSNAX, PIK3IP1, GET1, NETO2, DPH6, TLR4, IFI16, CD83, SUSD6, NLRC4, DNAJB9, PRAM1, STAT4, JUN, FGD2, PRRG1, HNRNPC, TCEAL1, SERPINE1, GTPBP2, TNFAIP3, MAFF, CLDND2, PTGER4, SRC, RGS18, G3BP1, NEMP1, NAB1, ACKR3, RPS6KA1, NOTCH2, SYTL3, ZNF589, AIF1, CD1D, SLC36A1, LY96, LPP, ID3, FERMT2, PAAF1, DENND5A, OCEL1, GEM, ATP11B, PEBP1, APOBEC3F, L3MBTL3, DCAF7, LRRC23, HERC1, STX10, CEBPA, USP12, WDR77, WDR43, SEC14L1, PLAGL2, RTKN, SENP5, CPM, APPL2, ARHGAP30, MGAT1, MYC, PID1, GBP1, ULK1, SLC40A1, TMEM51, DYNC2LI1, MAF, ZMAT5, PBX4, APOBEC3G, IFI30, SNX10, ARHGEF6, SLC26A6, BIRC3, SNX15, RASSF7, PCMTD1, RPUSD2, THBS1, CHST13, BMF, DAXX, ATG16L2, CASP1, SELENOK, SASH1, ABI3, PRRC2C, CLIC4, MAP6D1, VPS8, CRNN, CMTM7, LYPLAL1, RAB21, TLR2, G0S2, SLC7A1, GRAMD4, PLEKHF2, TRIB3, CD82, FSD1L, PNPLA1, TARP, PHF21A, PAXIP1, PLA2G4B, BRI3, PAG1, DBNDD2, KRAS, DYRK3, PPP3CC, MPZL1, NR4A2, TRA2A, NIPBL, TNC, PTPRJ, KBTBD3, CATSPER1, TRIM32, PYGB, LARP1B, CDKN1A, MAP1LC3A, ASAP2, TAX1BP3, ZNF598, ARHGAP19, SNX30, DUSP5, CDC42EP2, ANKZF1, ABHD11, MNDA, MLLT6, HEY1, GALT, COQ10B, DBR1, SLCO2B1, IRF1, KLHL28, S1PR4, IKZF1, JAG1, CCL3, PAFAH1B3, NFS1, NSUN5, ETV3, YPEL4, NPRL2, EEPD1, CD44, PHACTR2, NMRAL1, METRNL, ZKSCAN4, CNOT4, SLC35F5, HBEGF, ADAP2, SP110, DOK2, D2HGDH, LMO2, KBTBD11, TSEN54, CRIM1, BEST1, PSD3, OTUD4, SPSB3, ZNF616, FJX1, TXNIP, GAB3, ALAD, CCR2, PLEKHA2, UBTD2, FRAT2, DISP1, IER3, RAP1B, CCL1, ASB1, GIMAP2, PTPN22, CCDC112, NFE2L2, NUP85, CCL4L1, PHLDB1, CEBPD, MECP2, CCR7, STRADA, ZNF525, MDM2, CTPS1, BRPF3, THOC3, FKBP15, BID, COMMD3, SUV39H1, LRRFIP2, ZBTB10, DDIT4, PCNA, SESTD1, GJB2, BAMBI, GPS1, TLE3, FGD3, HNRNPUL1, SMAD6, NAV2, TNFSF13B, ST3GAL1, MFSD2A, MASTL, ALKBH8, TRAM2, RLF, SLC43A3, IRAK2, MZF1, TICAM1, CYP26A1, PITPNB, RIPK3, TRIM8, ZBTB17, GRAMD1A, ANKRD39, PPCS, TNFRSF4, PFKFB4, CRK, VHL, LRP5, OSBPL7, LRRC32, LHX2, STK17B, AKAP7, SRI, LSS, DCUN1D3, CIITA, CXCL5, CNPY4, UPB1, RNF20, OTUD1, IER5L, ABHD8, HSPA1L, LYL1, SNX5, SGPP2, FILIP1L, DENND11, EXTL2, MSC, RAP2B, MAN1C1, NUP188, DOCK7, NANP, EIF1B, SOD2, SLC37A4, CD274, TBC1D14, PIM2, TYSND1, ACSL4, MACROH2A1, TRABD, CMKLR1, RYBP, MCL1, PFKFB3, STXBP1, FAM50B, IL23A, TSC22D1, RCL1, ZFP36L2, SLC27A1, SEMA3C, KIF1B, HIP1, BACH1, THYN1, TBC1D9, ZSCAN2, IFRD1, PTPRF, SRRM4, B4GALT5, IL3RA, IL24, REL, ING5, GCNT1, KIF5B, SLC41A2, TCFL5, PLIN2, SOCS3, NFKBIZ, ZNF277, IDH1, GIMAP6, NARF, GMEB1, EVI2B, AHR, NPL, CHKB, ZNF641, DNAJB6, CAMSAP2, JMJD6, STK24, PCTP, LIF, ITGAV, PHACTR1, EPN1, HUWE1, NRP2, LRIG1, IRF2BP2, TNK2, ATG3, DNAAF1, HS1BP3, FMNL3, RCAN1, ZMIZ2, MRPL16, NSL1, TMEM70, TBK1, ARID5B, TMEM39A, LPAR1, PAK2, LRRC25, TGFBR2, GGA2, EREG, ZNF331, SLC35F2, CYP27B1, FBXL20, SLC2A3, TPM1, PDE4B, NFE2L3, BANP, IL6, HOOK3, PCBD2, MIF4GD, SFPQ, CTPS2, GPR132, RAD9A, PHC2, AVPI1, SEMA6B, HCAR3, PLEKHM1, RNF170, NTHL1, AHCTF1, P2RY8, TNFSF12, RGS12, SGTB, ARL8B, RGS16, PMAIP1, EFNA4, DNASE2, NOXA1, RASSF5, OPN3, CDK5RAP3, MAP2K3, SLC46A1, SLCO4A1, SERPINA1, ICOSLG, ABI1, B4GALT7, LCP2, BIRC2, CFLAR, HHEX, XYLT1, SHMT1, FRS3, PDGFB, LPAR6, KAT8, UAP1L1, SLC43A2, KLHL24, CORO1A, GABPB2, GTPBP4, SUOX, RBBP8, SPHK2, RCBTB2, RIF1, TBC1D10C, PLD1, LRRC3, NIN, GINS2, TADA1, NFKBIE, SSH3, GPRIN3, GBP2, FOSL1, PPP2R5D, LACTB, ASAP1, PCMTD2, ASNS, DHDH, ZNF467, IL1A, ST6GAL1, DIS3L, NUDT6, VAMP5, ARL5B, SPATA7, PPM1H, TNFRSF10A, PTPN1, RAB11FIP1, HK2, MTHFD2, HLA-DMB, STRN3, PLEK, TREML1, TMEM37, FUNDC1, CDK6, SBNO1, NME3, SAMD4B, ARHGAP31, PRKRIP1, CIAO2A, VWA5A, INPP5D, LAMB3, PLAUR, KLF6, PTPRO, JUNB, NCK2, BYSL, EHD1, SEH1L, CCDC137, NR3C1, TMEM88, MED13, AP2S1, DCP1A, CD80, HS3ST2, HNRNPLL, H1-0, CCL3L1, OPTN, NFKB1, PNKD, TUBB6, CYTH4, SLAMF6, TTC7A, ABCC5, NTAN1, ZNF654, CARD9, HLTF, GPR84, CD70, RELA, SMG1, UROS, NOLC1, MYO1G, GMCL1, ANG, RB1, XRCC3, ARL2, NICN1, PPP1R15B, SLC25A19, SNN, ITGB8, AGPAT2, SAMSN1, ABL2, EHMT2, LRCH3, DAB2, ADCY7, RSL1D1, GMFG, FLCN, GNE, FGL1, STK40, MAP3K4, YPEL3, EZH2, SLAMF1, ZNF217, DUSP1, ELOVL7, ASB13, BAZ1A, ZNF823, ADM, PYCARD, EDEM1, EDN1, ZFP3, SNX24, IL1B, NFKB2, RNASEL, CD55, CFAP44, VNN1, PTGFRN, BRI3BP, SNIP1, ABCG1, ZNF189, CHCHD7, PALM2AKAP2, EBAG9, CXCL2, FAM20C, MARCKS, ST14, SGSH, DRAM1, FZD2, GPR65, PRKAR2A, SLC35A2, ABHD12, VEGFA, PEDS1, AMPD3, MXD4, SMARCA2, HVCN1, DTX2, TBL2, TTC33, FABP5, TSC22D2, HDHD5, OSGIN2, GIMAP8, SLC25A20, CLEC4E, TSFM, PSME4, CELF2, ERO1B, SLA, RALGDS, GALM, ANKRD1, MMP14, AKAP8L, ZKSCAN3, INSIG1, PLCL1, FOS, ZFX, ANKRD12, IL15RA, RNF166, GIMAP1, TNFRSF21, MTFP1, GRAMD2B, EXOC5, ISCA2, IL7R, GPR137B, GCLM, CBX1, RAB7B, OXSR1, STK26, SMOX, MBIP, RASA3, UBAC1, CPEB4, PIK3C2B, POGLUT1, PHLDA2, PI4K2B, KBTBD8, MAMLD1, COMMD8, NUDT22, NFAT5, GP1BA, ITSN1, PDSS1, ACAD11, TUBB2A, SMAD3, KDM6B, MT1X, VCAM1, PLK3, CLDN15, SERPINE2, DUSP2, SIAH2, RNF135, PDK4, PRR3, KIAA0513, SLC26A11, HEATR1, PTPRE, FOXC1, ZNF688, TEX10, PITPNC1, PLXNA1, RBM28, WBP4, RAB33A, JADE3, PDLIM5, MCTP1, NFXL1, GNB4, SPSB2, TJP2, CPTP, CCL23, GAR1, SPAG9, NIBAN1, CSF3, NIPAL4, KMO, YRDC, TNIP3, BTG1, F3, BIN1, CASP6, ADAM17, LYN, C2CD5, PCSK5, CCL24, PIK3R5, GADD45B, GFPT2, ST3GAL4, TCF3, ARHGEF3, NAPG, TENT5A, AGK, RIT1, BCL2, TSC22D3, NISCH, CSRNP1, MAFG, DHRS9, TRIP10, PURB, LAMTOR2, PPRC1, MS4A6A, TMEM150A, BTBD7, ZBTB7B, PNO1, PAK1, SLC19A1, GIMAP7, TK2, COQ8B, BHLHE40, RAB24, ICA1, CKLF, ORAI3, HSD17B14, GFRA2, PRELID3A, CD300A, ZBTB14, KLHL5, BCL11A, CTNNB1, NBN, IRAG2, TFPI2, XBP1, NFKBIB, KLHDC8B, EXOC3, TNFAIP2, UAP1, FBXW7, CLINT1, ZNF232, GAS7, P2RY1, MSL3, ZBTB43, CEP162, NLRX1, CAMK1, CCS, FAM78A, RARA, RNF26, ETS1, SLC7A11, ZNF333, OSM, CCL20, TP53BP2, EPHB2, CACNA2D4, PPP1R18, PVR, PIM3, CASP2, TLNRD1

Column: 1471-2164-15-58-S1.xlsx-Mah_1655-GeneID
Caption: The Illumina® HumanHT-**1**  Additional file 1: Table S1List of genes differentially expressed in strain Maa 1794, Mah VI101 and Mah 1655 compared to uninfected cells  Click here for file
Genes (261): HNRNPLL, ARL5B, IL1A, CCL20, CXCL2, GPR34, TRAF1, LSS, SRC, MGAT4A, ADM, NFKB1, CD83, IRAK3, BAZ1A, TNFRSF18, F13A1, NFKB2, CD48, BID, CCL5, C2CD5, TLR4, MSC, PTPN22, MFSD2A, PSTPIP2, TLNRD1, YPEL2, SLA, NBN, TNFAIP6, RIPK2, ADAM17, CCL4L1, IRAK2, SMARCA2, RASGRP1, STK26, INSIG1, CDK6, PDPN, P2RY8, TRIM32, STAT4, ST8SIA4, PTPRO, LYN, CCL23, IFFO1, PLAGL2, IL6, TNIP1, OSGIN1, ST3GAL4, GRAMD4, TMEM37, SCN1B, LHX2, ZMIZ2, NFKBIB, TNFAIP2, GCNT1, ADORA3, RGS12, WIPF1, TANK, P2RX7, SGPP2, MTF1, RASGRP3, CYP26A1, PDE4B, CCDC112, REL, GNG2, ABCC5, ZSWIM4, EBI3, CHN2, CCL3L1, PIM3, NFKBIE, COLEC12, GRAMD1A, ATG4C, HLTF, VEGFA, NOD2, OGFRL1, PITPNB, ARL4A, LIF, MXD4, HIVEP1, GCH1, STX11, RUFY3, PIK3IP1, IFI16, LPAR6, APBA3, MARCKS, LPAR1, AMPD3, CRIM1, MAMLD1, PIM2, TNFRSF9, IDH1, AGAP3, RCAN1, CIPC, SPPL3, SETDB2, NAB1, ZNF503, NCK2, PID1, ELOA, CD80, GPR65, GBP1, RNF144B, NINJ1, SLC2A3, ZHX2, NFKBIA, RIT1, PTGFRN, BCL11A, BCL2, IER3, IFNGR1, SUOX, NBPF10, SNX10, KDM6B, BTG1, SLC7A11, CCL1, WAS, SERPINB2, CXCL1, ST3GAL1, CDCA4, GIMAP6, PPIL3, MERTK, WDR77, EHD1, PTGER4, NIT1, TNFSF9, GCLM, THYN1, MAFF, DUSP5, DDIT4, DENND11, TNIP3, CD44, UBTD2, ETS1, IRF2BP2, SLAMF7, CIITA, IFNGR2, SAMD14, ADORA2A, MLLT6, JAG1, FOXC1, CD1D, KANK1, NISCH, MCOLN2, AKR1C4, PCMTD2, APPL2, PDK4, CCL4L2, EXOC3, VNN1, RILPL2, ATP2B1, SLC43A3, NDP, SLC2A1, NFS1, LAMB3, ZC3H12A, PVR, PLCL2, DNAJB6, KMO, FUT4, LYRM4, ABI3, TNF, AVPI1, NAMPT, GGA2, ZBTB44, HHEX, SERPINB9, SLC2A6, RGS18, CCL3, CCR1, TNFAIP8, FES, IL1B, PTGS2, TICAM1, NFKBIZ, MMP14, COTL1, PIK3C2B, CD93, RNPC3, NFE2L2, PLA2G15, DESI1, HEY1, WTAP, CLIC4, OSM, CCL8, ORAI1, PHLDB1, KBTBD3, MAF, FERMT2, CCL3L3, CD300A, LRP5, TNFRSF4, CYP27B1, G3BP1, UBE2H, MAGED2, TNFAIP3, TRAM2, SLCO2B1, KLHL28, RREB1, SERPINE1, FRAT2, G0S2, BTG3, F3, ACSL1, SOD2, MS4A6A, KYNU, DENND5A, TGFBR2, RB1, TRIM36, SNX30

Column: 1471-2164-15-58-S1.xlsx-Maa_1794-GeneID
Caption: The Illumina® HumanHT-**1**  Additional file 1: Table S1List of genes differentially expressed in strain Maa 1794, Mah VI101 and Mah 1655 compared to uninfected cells  Click here for file
Genes (1844): TYSND1, MRFAP1L1, NOC3L, ASIP, AKR1C3, SLC36A1, NRROS, ANKRD37, WBP4, HSDL2, POLD1, IER3, DNAAF10, SLC7A8, FPR3, ZMAT5, IFT38, YWHAH, CDYL, ABHD8, PAQR4, CCNF, PRIM1, YPEL2, PC, UBE2E1, REL, SGPP2, COP1, THRA, KYNU, APPL2, LASP1, PUM3, NPRL2, CDC42SE2, LIAS, IQSEC1, PELI1, KCNJ2, PAQR8, FAM50B, NAV2, ICOSLG, P4HA1, ROGDI, GRAMD1A, PVR, EPHB2, CYP26A1, PREX1, TNFAIP3, LYN, GFPT2, ZNF564, MVB12B, VEGFA, SSR2, NFKB2, NSUN3, CCL8, EPM2AIP1, WDR91, ANKRD50, PARN, PLA2G15, PTRH1, RPP25, WDR43, OSGIN2, CNPY4, TESK1, AKAP11, RERE, JMJD1C, PREPL, FSTL3, ZNF700, TM2D2, MCM3, FHL1, MSH3, ORAI3, DAGLB, COMMD3, CCL4L2, GPRIN3, THOC3, PPM1M, CLEC4E, GCH1, SLAMF7, LAMB3, C1QTNF1, SMYD4, ZMYM4, AMZ2, NBPF1, SPRED1, PRKX, AFF1, LCP2, PITPNB, HSD11B1, P2RY11, CCNB2, CMTM7, GCNT1, MOB3C, FYB1, TPST2, MASTL, ABCB9, RAD51AP1, ATP2A3, SEC14L1, ATOSA, ALAD, CD93, ABL2, SLC26A11, ARHGAP32, SIDT2, STK17B, ZFHX3, MSC, DAB2, PNPLA1, SPIN4, ZNF227, PAXIP1, SLC45A3, TMEM119, ACAP2, MNT, ABCC5, N4BP2, ACOT11, HPS3, PYCARD, EXOG, DCUN1D3, TTC31, MAT2B, ASB11, GPR84, JUN, PTPN6, MEF2C, SH2D3C, WTAP, BCL2, ZBTB17, KDM6B, ANAPC5, MPPE1, GIMAP8, PRPF3, MYO18A, CEP162, GDE1, MTHFD2L, OCEL1, SIPA1, TBC1D31, MMACHC, CIITA, PHF21A, HLA-DMB, PSPC1, GRPEL1, GPC6, APBB1IP, TRAF1, NTRK1, APEX1, GMEB1, NKX3-1, MGAT4A, PRKCB, TMEM51, CLCC1, REPS2, PTPN4, GTF3C2, MEX3B, SPPL3, ENG, GALM, DNAJC12, ZYX, PIGB, PEDS1-UBE2V1, PIGM, IL15RA, LSS, RGS10, ACOT13, VASP, PSME4, PGBD5, TSNAX, CD300LB, CAMK2G, PLEK, KBTBD3, SLC43A3, VWF, ASAP2, POLM, GLCE, CTNS, RBBP7, ABR, SASH1, ETS1, DPH6, FNTB, SACM1L, NOXA1, TLE3, TACSTD2, PTPN12, B3GNT6, PCMTD2, WFS1, TSC22D3, USP12, TM4SF1, PLAU, CHD6, PPP2R5A, HILPDA, ADAM17, TTC4, WASHC5, TXNIP, MED13, CD44, AGO1, PPP1R18, CD86, AKT1, RAB24, MSRB1, PTAFR, TUBB2A, SGTB, WHR1, BIRC3, BTG3, CCDC88A, VHL, CCDC28A, LRRC32, MAP1S, FOS, DAXX, SHMT1, DUSP1, INSIG1, PNPO, SLC2A5, TSFM, TLR2, AGAP3, STK24, SAMSN1, UGP2, H4C8, RCAN1, KLHDC8B, MARK3, AP1B1, MLEC, FOXO3, STK38, UAP1L1, VCL, FICD, LYL1, FOXN3, TMEM207, SLC2A1, DNAJB5, AVPI1, TTC7A, PIK3R5, GIT1, CSRP1, KIAA0513, RNF149, RIDA, TSEN34, PNRC1, MTHFSD, HIVEP1, COQ10A, FABP5, RASAL1, UST, NFKBIE, RPS6KA1, GLIS3, CLINT1, PAOX, GGA2, CELF2, H1-0, BTN3A3, MAP3K3, LPAR1, LHX2, SLC41A2, PRAM1, RHOT1, DBNDD2, RFC3, CALM2, XPO1, MAP3K4, OPTN, ARHGAP19, IDH2, KRAS, RFC4, PHLDB1, HLA-DQB1, FAM78A, POLB, SASH3, CSF2RA, NR3C1, LHFPL6, NIF3L1, NRP2, BGLAP, PGAP3, GPR132, SIPA1L2, GYPC, CHST2, PTGS2, DENND4A, UBASH3B, CXXC5, ST3GAL4, DRAM1, MAP3K8, COTL1, PAN2, DIABLO, KLF3, ANGEL1, EIF6, APOO, RAB11FIP1, ADAMTSL1, WNK1, KLHDC3, STK36, ZKSCAN4, EDEM1, TCFL5, ZNF74, SYS1, OTULINL, NAIP, JAKMIP2, RXRA, TMEM50B, CCDC112, DNMT1, TBC1D10C, ETV3, IFT74, MAP3K2, WNT5A, CABIN1, MFSD2A, PLAGL2, GNPDA1, PKD2L1, PPA1, MYO1D, PAFAH2, PDPN, ZMYM3, LYPLAL1, CYTIP, GRAMD4, SLC7A11, TMEM236, PHC2, PPP1R15B, TBC1D22A, FAM53B, RNF145, MTUS1, ENTPD6, SMARCA2, LACTB, PDXK, PDSS1, FOXC1, GSK3B, PECAM1, MAPKAPK3, GP1BA, RPA1, CLK3, GTF2B, CHD9, POLE2, OGFRL1, PLEKHF2, PLK3, NUP43, CASP7, ERICH1, KLHL3, N4BP2L1, CARD9, ENC1, PPARG, COLEC12, PPP2R5C, P2RY8, BID, CSF2, SVIL, CTBP2, LRFN4, MOB3B, IFI30, SGSH, ATP8B4, MAP1LC3A, RFFL, SERPINA1, THBS1, NLK, HK1, SLC2A6, PLCG2, EXOC6, NFKBIZ, MAN1C1, LMO2, PEBP1, SLC43A2, AGGF1, MLYCD, ZNF680, COLQ, DDX17, MXD4, MARCKS, MRPL34, TRABD, ABI3, KLHDC2, SNRPB, MAPRE2, IRAK3, GIMAP2, NUDT6, GRPEL2, SLC19A1, ARMC7, CCL4L1, RTN4R, TRAF3IP2, SDHAF3, NFE2L3, ATRN, CBL, EMD, TJP2, UPP1, CLIC4, TUBE1, TRAPPC9, HNRNPH2, CD80, ANKRD1, SMAD6, IL36G, ITPKC, CD302, PAG1, RGS16, GTPBP4, CCR2, SLC46A3, EXOSC4, HNRNPAB, NAA16, IRAG2, SOCS3, EXD2, NPL, PCTP, CDCA4, GCLM, CD9, MAP3K14, ZRSR2, CFAP44, FGD6, ORC5, GLRX, CLN6, NICN1, SERPINB9, DPY30, SAXO6, RELA, G3BP1, GET1, FAM133B, PACSIN2, FOXO1, FUT4, PSEN1, UNKL, SLC25A37, PIK3C2B, TNFRSF1A, MAX, RILPL2, RAD51C, AEBP2, PDCD5, AMPD3, ACACB, SELENOK, ACSL4, BMF, SH3TC1, SPINK6, GOLIM4, RPS6KA5, CSF1R, OSBPL1A, DRC4, LCLAT1, VSIG4, SLA, CIAO1, MAVS, PDE4DIP, POGLUT3, HDHD5, MACROH2A1, FZD2, MTARC1, ZNF106, ANGPTL4, THBD, CLK2, RFTN1, DHRS9, CBR4, SLC7A5, OLFM1, TBL2, NT5DC2, EIF1B, TP53INP2, CASS4, CASZ1, PRUNE1, KLHL24, B3GALNT1, GPAM, HOPX, JOSD1, CLDN23, EXOC3, RAP1GAP, GIMAP4, NUP85, DYNC2LI1, TRIM32, ANKRD36B, LTB4R, CD164, NEDD9, TTYH3, ATP2A2, SAMM50, PPP6R2, LRP8, FBXO6, PTGIR, TRIP10, PIGA, TREM2, SNX2, STAT1, GIMAP7, TSPAN15, DPYSL3, ADORA3, MNDA, FOSL1, ATPAF1, ASGR1, PTPN1, PAK1, NAMPT, CD4, BRI3BP, MKNK2, SHTN1, MEF2D, ASRGL1, VCF2, CEP135, ITFG2, CCND2, AKR1C4, ACSS1, MAGED1, SORD, SAP30, CADM1, XBP1, RCOR3, XYLT2, BLOC1S5, FEZ1, CAND2, CDKN3, ZNF331, MYO9B, PDLIM5, DYRK2, CHEK2, MREG, UBAC1, DENND4C, SULF2, SDSL, APOL3, PLAAT3, CXCL2, YPEL4, ATP7A, PCMTD1, ASB1, GFRA2, CDK4, CD38, BHLHE41, DPH3, NCKAP5L, LRRFIP2, MPZL1, MAF, MCCC1, ZNF616, GPBP1L1, BTG2, SH3RF1, DDIT4L, WIPF1, APOBR, JADE1, NLRX1, IDH1, HLTF, ALDH3B1, PPIL3, CLDND1, NAPG, OPRL1, IL3RA, LIMK2, DISP1, SLC29A1, CBX3, SLC2A3, MOSPD1, WDR4, OPN3, NR2F6, CCL4, SORL1, BACE1, ASNS, ASMTL, ARL4A, HCK, TMEM237, METTL1, CALHM2, RASGRP3, LGMN, HMOX1, KIF20B, MERTK, ZNF467, RAB3IP, STARD7, CD40, MTHFD2, SCAP, TMEM39B, COMMD8, PEDS1, RAP2C, ERLIN2, RNF166, PLPP5, PLCXD1, AP4S1, STRBP, KCNK13, LIF, ZBTB44, BTBD7, FRAT2, CDK6, BBS2, IL7R, NOLC1, SLCO4A1, GJB2, UBTD2, CCDC106, GPSM1, ARL8B, PTGES, CSF3, TLNRD1, HS1BP3, LRCH3, SDC4, CASP4, CREB3L2, NISCH, CHST13, EXTL2, MKS1, PAQR3, MAMLD1, CD83, ZFP3, SBNO2, FUT8, GCA, CCDC25, CYBRD1, KIAA0586, PIK3IP1, ST14, AGO2, SNX27, CDC42EP2, OAS1, ANKFY1, HLX, TTC32, STRN3, STAT4, HK3, NASP, STX11, CLCF1, NEU4, KCTD12, HIPK3, MOB3A, PCSK5, DCSTAMP, SLC29A3, ZNRD2, CXCL6, GOLPH3, CCDC97, TOR1AIP1, PLXDC2, PCM1, RUFY3, TRIM47, GAR1, SLC44A2, MYO1F, FPR2, ANKRD12, TMEM121B, SULT1A1, MRPL55, ATG3, CD70, FSD1L, PTPN2, MAP2K3, DCK, RNF115, TBC1D2, WAC, NFE2L2, CRNN, BCAS4, PLIN2, LAD1, SMC2, SAP18, TNFAIP2, LIMS1, NECTIN2, MPDU1, ZFAND2A, SLC7A1, ARMCX1, PMFBP1, RASSF2, RETREG3, PSMA6, PHF5A, ZNF525, CD300LF, ELP3, BRI3, LYRM4, PTPRE, TOMM34, DEF8, MANBA, TGFBI, ANKRD29, ITGB3, ID3, THYN1, SERPINE1, PIK3R2, ACSS2, TICAM1, LPAR6, AMMECR1L, RIPK2, NBPF10, TEX10, ITGB8, LRWD1, DNAAF1, ADSS1, SSR1, GIMAP6, ACTR2, MCL1, PFKFB3, FILIP1L, TULP4, ATG4C, SERPINE2, NBN, SERPINH1, PTPRF, SKIC3, MOB4, STARD3NL, CD163, FBXO46, VAV3, TEX2, VASH1, SRI, CXCL5, CNIH3, PLEKHM1, VPS8, POU2F2, UPB1, H2AC18, TAF6L, THBS3, TMEM150A, EDN1, NCAPD2, SEMA6B, MBNL2, CLIP4, ITGB5, GBP2, CASP5, STK17A, DNAJB9, UBE2H, APBA3, CD48, SFPQ, FSCN1, TM6SF1, PTGFRN, ADCY7, TMEM88, RGS12, SLC46A1, UBE2Z, REEP4, PHOSPHO2, GAL3ST4, ANG, FCAMR, PDGFB, TSPAN14, EMP1, YRDC, TLR4, PRMT1, SCN1B, PIM2, GPR82, ZSCAN2, FANCE, SPHK2, PLAC8, PNO1, KLF13, IFT88, NOP16, UBIAD1, ANKRD10, MDM2, MMP14, TNFRSF10A, DHRS3, KCNK4, TMEM39A, HTR2B, NFATC3, NAPEPLD, VPS50, CSF1, P2RY1, ARL5B, OXSR1, MCM6, SNAI3, DDI2, CAB39, HOXA5, EBAG9, YPEL3, RNF19A, APCS, RTKN, RARA, SH2B1, HTRA4, CMKLR1, NCF4, ARHGAP17, JAG1, TM2D3, BYSL, NSF, TNFSF9, NLRC4, FCHO2, CORO2A, PDE4B, AGK, TMEM53, SRSF10, BCL11A, SLC22A5, RGS19, RTN2, IL23A, GPR34, CFAP58, RPS6KA2, PMAIP1, SERPINB2, ZNF436, AKR1B1, RPGR, GPSM2, GAS7, HS3ST1, TNFSF12, RAB5C, BATF3, RASAL2, HOOK3, UNC93B1, D2HGDH, DOP1B, MLLT10, KCTD5, GPR162, RB1, STAB1, RNF181, PLD1, CD274, CCL24, SOCS1, AGPAT2, GABPB2, RASGRP1, ZNF503, CHIC2, MKNK1, ABCF1, P2RY13, ZNF543, AKNA, THOC2, BLOC1S1, FCGR2A, IRF1, NLRP3, TNK2, KMO, CASP1, ZSWIM4, REXO1, ETV6, PSIP1, SHPK, BTN3A2, NUAK2, DUSP16, CKAP5, CYP27B1, PIM3, RNF19B, RNF26, OTUD4, ARHGAP12, NAGPA, HVCN1, HEXA, SLC35F2, LAT2, ARHGEF18, G0S2, OLFML2B, IL17RA, AURKA, CCL23, ABHD3, ZXDB, OXSM, AKTIP, MED27, MT2A, SAE1, MED10, PPP2R5D, PIGF, BAIAP2, ID2, LTA4H, NDP, TMT1A, BBS9, MRPL10, NUP214, DPEP2, TRAK1, KIF5B, HIF1A, HIP1, BIVM, ATG5, B4GALT5, TBC1D9B, CCDC50, PARP4, SLFN11, GBP1, MYC, KDM3B, ZNF526, PPP1R21, LBR, TMEM86A, GAMT, FGL2, ZNF655, CELF1, ANKS1A, PTGER4, CLCN6, ZNF2, PARL, AZIN1, CD209, NOP14, PFKP, HNRNPLL, CLCN7, ZNF395, ARHGAP9, LARP1B, CCL20, CCDC15, ING5, POLR1C, TENT5A, CXCL10, EIF5, FERMT2, RASSF4, MFNG, GNE, RAB21, SRRM4, CTPS2, PIGW, HNRNPC, VEGFB, RAP2A, CCL1, CWF19L2, ARRDC3, ITPK1, PNPLA6, ACAD8, MPO, SPATA7, CACNA2D4, PPP3CC, FBXW7, NFS1, SESTD1, VNN1, DGCR2, MAST3, DOCK8, ELOVL7, INPPL1, AP2A2, ABHD10, SNX30, UAP1, SYTL3, ITPKB, TUBB, CKB, SLC35A1, UBR5, CSNK1E, SLC45A4, P2RX7, VGLL4, KCTD3, SNX5, RPAP3, CILK1, SLC66A3, CPM, IMPA2, USP21, WDR37, MARF1, CD1A, ZNF688, MBP, CORO1A, SLC27A1, RASL11B, GBP5, MEN1, S1PR4, DBR1, TNIP2, GNAQ, LHFPL2, NFKBIA, SYN1, DUSP5, DROSHA, SKP2, PLAUR, SLC35F5, FAM110A, BLM, SHB, SNTB2, EIF1, TCF3, IFI16, ATP6V0A1, SLC12A9, CCR1, TNS3, SLC1A4, TNF, IL15, CGGBP1, KLHL7, TMEM170A, MIEF1, THADA, PANX1, EVI2B, STX10, ADAP2, WDR70, FBXO4, TMEM106B, DENND5A, RNASEL, PYGB, STRADB, ADM, RFX2, SRC, SETDB2, SMS, SLC38A10, SLC39A3, ZMIZ1, OTUD1, BTG1, PTPN22, DDR1, VPS45, PHKG2, TNFAIP8, RDX, ZP3, SRBD1, SLAMF1, AP3M2, PNKD, RAP2B, EXOC1, NCF1, KBTBD8, GRAMD2B, SAMD14, NCOA7, LUC7L, IRAK2, DHX33, RAP1B, SP110, OXA1L, IFFO1, DCAF7, TTC12, S100A12, PLXNB2, RCBTB2, CCL7, CD99L2, CDC25B, CTDSPL, ITSN1, ZNF219, TIMP3, AP2S1, ITGAV, PGPEP1, RPS6KA4, PER3, RASSF5, SOD2, PSD3, HHEX, DDX31, PHACTR4, BANP, CCDC34, ADCK1, ZNF654, EREG, TSHZ1, DESI1, ESYT2, RAB3IL1, INTS10, CES3, ISG20, PIK3R1, MTMR14, TIMP2, ST8SIA4, ATP2B4, PSMD11, CCDC107, TLK2, ISCA1, L3MBTL3, MANEA, SMPD4, SLC39A8, ST3GAL2, PTTG1, DENND11, RAB20, HCAR2, FCHO1, NSUN5, ST3GAL1, SULT2B1, CDK5RAP2, OSBPL3, TLCD3A, DERA, ZNF277, STN1, QPCT, TRIM44, TACC3, HMGCS1, UBE4B, ARHGEF3, TRIM36, TP53BP2, CHKA, ACSL5, TBC1D8, TNFRSF21, TSPAN32, SLK, TRIM8, ABHD12, POP1, IL17RC, AGPAT4, LAMA5, ACSL1, CLSTN1, TLR5, TMED10, CACYBP, RNF170, ALDH16A1, WDR7, LCOR, SEH1L, PRDM8, HMG20A, CDK19, OSBPL11, NOTCH1, USP7, TRIM11, NFKB1, SEMG1, HNRNPUL2, MAG, APPBP2, PSTPIP2, CCL3L1, SLAMF6, SLC24A1, IRAK1, FCAR, MTF1, SAMD9, IER5L, CHN2, CCL3, ZBED5, HES6, DCP1A, TRAF3, RBM28, SLC25A20, SLC25A42, TNIP3, CASP6, ZNF75D, PWWP2B, PCED1B, YWHAE, NCK2, RGS18, HLA-F, C5AR1, IFNGR2, ATG9A, RNF20, SPAST, MTFP1, TRA2A, SARM1, ARHGAP31, MED8, LY96, DDX50, CD300A, GLCCI1, DHDH, TMEM70, PTBP2, GPBAR1, PLPBP, LXN, SLAMF8, NUP107, OSGEPL1, LOXL3, EVL, TNRC6B, TRERF1, ZC3H12A, IL2RA, CROT, CRK, DOK2, CAMK1, ZDHHC7, MRTFB, ARRDC4, KCNAB2, SUMF1, EPS8, CORO1B, GALNT4, ORAI1, DDIT4, ERBB4, NDEL1, ARID5B, CBY1, NSL1, HES4, PLCL2, COQ5, TNFSF15, SPIDR, TIFA, TCP11L1, USP42, MCTP1, ZNF385A, HAUS8, SERPINB8, FGD2, CDKN2B, ZBTB10, FTO, ADAM8, RBM12, ATE1, PDK4, ZNF598, ZNF589, LAMP3, HS3ST2, TMEM185B, TMLHE, CNOT9, COQ8A, FMNL3, ACP5, RTN4IP1, PARP1, ZFYVE26, JUP, FGD5, NDST1, PTPRJ, STMN1, ACVR2A, LZTS2, COL8A2, STRADA, ALG6, MTIF3, CASP2, MED20, TRAM2, CCDC43, TNFSF13B, NNMT, SH3PXD2A, OSGIN1, GTPBP3, WAS, ACAD10, TNIP1, PTGS1, TNC, SLC25A19, KANK1, ING2, GPER1, ARHGAP4, CAT, PLEKHA7, STARD13, KIF16B, ARFGAP3, COG6, DNAJB6, PHLDA2, EHD1, IFNGR1, SELENOI, ADPRS, CD1D, ZHX2, TMC6, LITAF, GBP4, FAM111A, CEBPA, ST6GAL1, TRIM22, FRMD4A, ADA, RFC5, NIBAN1, DEPDC5, PPM1F, TNIK, CKLF, ABL1, ZZEF1, SRM, VCAM1, MCOLN2, KAT2A, SMOX, NIPAL4, RPS6KA3, PITPNC1, POGLUT1, OASL, GCLC, CYTH2, IL21R, XPC, P4HA2, MAPKAP1, IFRD1, ATP6V1C1, FKBP15, RIN3, ALKBH8, AHR, ASB13, CD14, NINL, RCN1, C2CD2, KCNK6, TNFRSF4, RASSF7, ZNF318, STXBP1, ATP2B1, SNX24, SLC8B1, SLITRK4, PTPA, CFB, CSRNP1, UTP4, PAFAH1B2, ZBTB14, IL10RB, CNKSR3, ZNF160, HCAR3, PWP1, DOCK10, A4GALT, DBP, GFOD1, ENSA, ALPK1, BIRC2, TBC1D14, ZYG11B, AHCY, BIN1, MYO1G, SFMBT2, NUP98, TTC23, DDX47, PI4K2A, SLC23A2, CAPRIN2, ZGPAT, TGFBR2, CYTH4, FJX1, GIMAP1, TMC8, MS4A6A, MRPL16, CD58, DYRK3, TMEM37, COQ3, RUNX3, CXCL8, CD151, ARHGAP18, NIP7, MLXIPL, IKZF1, EXOC5, ABCG1, MRPL52, CFLAR, SLC26A6, PPTC7, IL19, BATF, WDR89, HNRNPUL1, DTX2, GPR65, UGCG, PUS7L, SESN1, USP13, PPM1H, ABI1, XRCC3, NEMP1, TNFRSF18, NFKBIB, CBR3, ST3GAL5, IL17RD, RIT1, FLRT2, TRADD, RNF126, EPAS1, RIOK3, ABHD6, KBTBD7, WDR47, DDX21, POLR3GL, EEPD1, C2CD5, HEY1, CXCR4, NKAP, PBX4, KBTBD11, FHOD1, TBK1, FFAR2, PFKFB4, RRM2B, IL1B, NBPF3, MAML2, ELOC, ORC3, TBC1D9, NBPF15, ELOA, GPR141, TBC1D20, PILRA, ZNF333, BMP2K, RPRD1A, NAB1, IL1A, NETO2, PRKCD, BNIP3, SUOX, PDE1B, MIF4GD, MRPS7, AKAP13, GRAP, BAZ1A, PINK1, VAMP5, COQ10B, PARP9, NFAT5, PLEKHA2, RNASE6, EGR1, SLC22A16, HSD3B7, AAAS, NOCT, NCEH1, RAD50, CIPC, ATM, OSM, MGAT1, PI4K2B, COLGALT1, RAB33A, PDCD4, PPP1R13B, RAB12, SIRT5, TNFAIP6, CD55, ZNF362, PTPRO, ITGB7, NINJ1, SLCO2B1, BMPR2, INPP5D, ACKR3, CD82, SUV39H1, PLCL1, PMP22, ANKRD28, SDCCAG8, UBE2T, RIF1, XYLT1, ARV1, VPS36, CCL5, SSBP4, F3, AHCTF1, CDK20, VWA5A, CTPS1, RALA, NTAN1, PCNA, GMPR2, SHANK3, TANK, HDAC4, PDIK1L, CBLB, OGG1, MIER1, TRIB3, PID1, MAD2L1BP, ADORA2A, PPP1R8, TPM1, IRF2BP2, AKAP7, SNU13, FES, CCR7, ASAP1, STX6, SLCO3A1, NOD2, CYB5R3, SPAG9, JUNB, SLC6A12, JADE3, LRP5, CCL3L3, SGO2, LDLRAP1, SLC11A2, DOCK11, SCARB1, GSE1, WDR77, ZNF524, EZH2, SIAH2, TRAPPC12, GAB3, CDK2, MN1, ZBTB4, CLEC7A, SNX15, LEPROTL1, CTDSP2, SDS, RBM4, ALS2, SNX10, ZMIZ2, TCERG1, LIN7B, CLN8, STK26, GMCL1, AMT, PURB, SQSTM1, MAFF, CDKN1A, FAM20C, IL10, SPIRE1, DCAF12, RREB1, KLHL28, NOC4L, IL6, AKR1C2, EBI3, SRXN1, ARHGEF6, HMGB2, BCL3, MLLT6, TNFRSF9, BAIAP2L1, DNASE2, FMNL2, AFF4, RNF144B, RAP1GAP2, RNF135, JMJD6, DEF6, CRIM1, EEIG2, RRP9, GLUL, CXCL1, DIPK1A, DNASE2B, TCIRG1, LPIN2, ZFP36L2, TMEM144, TLN2, SELENOS, ABCD1, LANCL1, RAB7B, ARHGAP25, TOP1MT

Column: 1471-2164-15-58.nxml--Upstream_regulator
Caption: the largest gene network in human macrophages, followed by Mah VI101, then by Mah 16**5**  Top 20 hub genes and number of connections induced by infection of human monocyte-derived macrophages with M. avium isolatesGene IDTNFIL6IL1BNFKBIAFOSNFKB1CSF2ILIABCL2OSMCD40PTGS2SRCRB1IL15CXCL2CCL5PIK3R1CEBPATICAM1
Genes (11): TNFSF11, NFKBIA, TLR4, IKBKB, CD40LG, IL1A, TNF, IFNG, IL1B, RELA, TREM1

Column: 1471-2164-15-58.nxml--Mah_1655
Genes (20): NFKB2, NFKBIA, CCL20, SOD2, PTGS2, CCL3, CCL3L1, TRAF1, TNF, CXCL2, IL1B, NFKB1, REL, CCL5, OSM, NFKBIB, LIF, IL6, IL1A, TNFAIP3

Column: 1471-2164-15-58.nxml--Maa_1794
Genes (18): FOS, NFKB1, PTGS2, VEGFA, JUN, IL10, NFKBIA, CSF2, BCL2, IL1B, IL6, OSM, NFKB2, CD40, SRC, CCL5, CXCL2, TNF

Column: 1471-2164-15-58.nxml--Unnamed_4
Genes (19): CD40, IL6, IL15, CCL5, CEBPA, TNF, BCL2, TICAM1, NFKB1, RB1, OSM, SRC, IL1B, CXCL2, PTGS2, CSF2, FOS, NFKBIA, PIK3R1
